Paper: PMC6581050 (part 2 of 2)
Gene lists read by software from the paper's tables and supplementary files (Rummagene). Names were converted to human gene symbols, whatever the organism studied; row order is not kept.

Column: supp_gr.242552.118_Supplemental_Table_4.xlsx-Annotation-Gene_Symbol
Caption: Supplemental Material
Genes (2343): NFKBIA, SOSTDC1, ADSS2, POLE4, GAPVD1, WASL, FLRT3, IDH2, MED14, FZD10, KLF12, KPNA2, HCRTR2, DUSP10, DNAJC14, MPPED2, SLC71A2, CUL1, BMPR2, DOCK11, FOXN3, NAA50, NRP1, MYF5, GAS2, PYM1, NEFH, NHLH2, RPRM, ABRAXAS2, RETREG1, ZNF362, PLP1, NSG1, NRIP1, CAPZA2, ACSL1, ILK, RAB12, THRAP3, ZBTB26, WASF2, PAQR9, MED12, GSC, ADAMTS1, ABCD3, PGRMC1, ACTR1A, GAB1, CACNA2D3, EYA2, AZIN2, DVL2, PDP1, PITX3, CD2AP, DDX50, PLCXD3, SPIN1, EBAG9, SOCS6, PKDCC, SYNCRIP, SEPHS1, ATP6V0B, GLRA2, ANKHD1, RASA2, MAP1B, CCT3, SELENOK, JAK2, TXLNB, HGF, TFDP1, PLK4, TNFAIP8, IRX1, UBFD1, FOXD3, STRN3, CDH20, HNRNPL, FAM43A, JAKMIP1, PDZD11, GYG1, SPAST, PRPSAP2, UNK, CASP6, EMP1, REEP2, AGO4, WDR48, DDX4, NDNF, PRTG, EFR3A, HMGCR, DLX1, ARID4A, RAB9A, RALBP1, TMEM266, NLK, NAMPT, CMPK1, YAF2, RETREG2, SELENOP, PCDH20, CLDN12, KCNMB4, PDGFA, FOXC2, PDCL, ZC3H6, CS, CXCR4, DDN, FBXO34, PAPOLG, FKBP1B, GLDC, SLC2A1, ZSWIM8, TLN1, BNIP3L, IPPK, RNF19A, HAND2, TAC1, HOXB4, PPP1R8, COPS2, UBE2V1, PAXIP1, ATXN1L, PAPOLA, ATP1B1, MPLKIP, PVALB, RPL22L1, PRRG1, ELOVL6, FOXD1, AKIRIN2, BCL9, USP14, YWHAH, GABPA, VTI1B, SCRT1, SEC11A, INO80, IGF2BP1, RBFOX2, HAT1, CDC42EP3, OSTF1, LTN1, SPRY1, NOTCH1, CDKN2AIP, CA2, PCGF5, TOB1, RAC1, EMC6, TFAP2C, DESI2, TBX15, ATP6V1B2, TMX1, TMEM47, TIA1, ZFAND3, CALM3, UBE2M, HNRNPH3, COX8A, KCND2, PURA, NR2F1, ZMYM4, GABPB1, KLHL20, CDH2, PPIG, USP34, LGR4, BRD1, OMG, OLA1, LGI2, LEMD3, CD40LG, RANBP2, INHBA, SMG1, LRRTM3, SLC22A17, RYBP, EIF1B, BCL7B, RB1CC1, MEPCE, ARIH2, PPFIBP1, CXCL14, VAMP7, EFNB3, PSMF1, ALYREF, MYH3, PRICKLE1, TBX2, RPS6KA1, PCBP4, RNGTT, HOXD11, ASZ1, RBM22, MAPRE1, PCDHGA3, ARL5B, HNRNPK, LMX1A, PDE6D, TPD52, CCIN, MAT2B, NFE2L1, YY1, NCKAP5L, LPAR4, GALNT3, VPS54, ABHD17C, H3-3B, RAB7A, MMD, ADAM23, SMARCA5, CBFB, NEDD8, IGF2BP3, AGPS, YES1, SLC25A5, KHDRBS2, IDE, YWHAG, C1QL3, CNOT2, DDX3X, SORL1, PPP1CC, MRC1, UNC13C, PTEN, PTGER4, SPACA3, NDEL1, RNF2, GADD45A, HS3ST1, CTTNBP2, FRZB, TAPT1, CHRDL1, PTMA, SLC7A7, SNX3, PTPRG, YIPF6, SNAI2, PPP1CB, SNX10, FEZ1, G3BP2, NR5A2, TAF2, EPHB3, RHOB, RCC1, MTERF3, GABRB2, TBP, PPP5C, PNRC1, MATR3, TRIP12, SFRP2, MNX1, B4GAT1, MTF2, HOXD10, OTUD4, ARGLU1, TMEM115, SRP54, ATP1B3, DMTF1, MAL2, SCYL2, PITX2, SIK1, INHBB, BTG2, RNF103, LMNB1, BCL2L2, GPR137C, EFNB2, GMNN, COX7A2, TENM4, HSPB2, NRBP1, CNR1, ZFR, TRAPPC3, SELENOF, DNAJC12, VGLL4, ASH1L, SRSF6, IST1, HAPLN1, ATP5MC3, RANBP9, BCOR, CAAP1, ZFAND6, TMEM168, RAB9B, RNF181, PAIP2, EIF5, TMEM255A, HS3ST5, MYH10, EMC2, TBL1XR1, FBXL3, UBQLN2, CCNE1, HCFC2, SEC62, LRIG3, MOSPD2, OMA1, AHCYL1, NAP1L3, SMAD6, KHDRBS3, KIF18A, EMC3, HSPD1, TMEFF1, FSHB, ZIC2, MYCBP, RFFL, ATP6V0C, FZD3, EMC7, CHIC2, CBX5, HIF1AN, RNF13, HP1BP3, PRR30, EVL, TMEM183A, SNRPA, LMO2, RTN4RL1, SPOCK1, SLC25A32, LYSET, VPS25, CDC50A, PPP3CB, PTP4A1, ERRFI1, FOXC1, AMIGO1, STX5, API5, USP3, STXBP3, FNDC4, METAP1, LYPLA2, SNTA1, CHN1, GSPT2, FLRT2, TRMT13, ITGB8, SOX3, SHOX2, RLIM, KPNA1, PIGA, GEM, CD9, FOXJ2, EIF2S2, HERC2, MGAT4B, ANO1, SALL1, NR2C1, ACTR2, TGFB3, CAB39L, LSM12, TSG101, REXO2, RNF11, PPP1CA, EPRS1, SMIM14, CIRBP, DPP10, GAP43, ZEB1, RRAGC, NR3C1, AP1S1, PIP5K1A, PRRC2C, NFIL3, PAK1, HNRNPR, STAM2, CHUK, ALG8, HESX1, FOXB1, RAB5B, RGS4, B4GALT3, RMND5A, CBLN2, MMP16, TMED7, ORC1, TARDBP, LRATD1, TMEM165, MAP3K11, MARCKS, GPD2, USP46, OSBPL7, CCN2, CALB1, ARL15, GATM, SHC3, DHX15, UBE2J1, TPT1, TIMM17A, NSG2, MB21D2, YTHDF2, SLF1, PID1, KIT, PAPSS1, CLIP3, SPRED1, CRH, DUSP14, CLK2, FMR1, LMOD2, KHDC4, RGL1, WDR75, STIMATE, SEMA7A, SUFU, SRSF4, FEM1B, FBN2, OSR2, KDELR1, OGFRL1, SMS, UBE2K, TENT2, CCDC80, CTCF, RRAS2, RAB5C, GSX2, MTMR3, GABRA2, SIX3, ABHD1, MYF6, TMEM198, IRF2BPL, CDC40, PTPN9, HOXB5, TSC22D3, YOD1, GABARAP, GALNT1, DICER1, CLTC, UBQLN3, TPSG1, SAR1B, NIPSNAP2, PHF20, KPNA3, BECN1, PIGF, RCE1, UAP1, HACL1, NMT1, RNF146, FOXA1, HSF2, TDG, ERP44, RGS7BP, BANF1, RAB35, TMEM243, INA, VEZT, CRYGB, ELAVL4, SIAH1, MCM6, TBK1, CHST9, RNF115, CSNK1G3, MKNK2, NOVA2, HPCAL1, USP6NL, BMAL2, USF2, USP37, CDC27, OLIG3, TTC33, KRCC1, SDCBP, PPP1R21, ZNF593, SKP1, GDAP2, MYOG, TM4SF4, TPPP3, LYZL6, GAST, HOXD4, VAPA, STIM1, RGCC, EXD2, APP, ODF1, SLITRK5, UBE2E2, EIF4E3, IDH3A, SQLE, UXS1, TMBIM6, NDN, TMEM35A, ATXN2L, ZIC5, FGF10, NIPAL4, LRRC41, ELMO2, RAD17, AP2M1, DAZAP2, PFKM, MFAP1, HDAC4, MYCN, CREB3L1, RSPRY1, SST, PPP2CA, NRBF2, GRIPAP1, FUBP1, KBTBD2, SMURF2, PPP2R5E, FEZF2, FGF12, KDM6B, YIPF4, SAT1, TOPORS, SSMEM1, BTG3, FGF13, RLF, BHLHE41, IL6, BTBD10, MID1IP1, BICRA, PAX9, STON1, VDAC2, SATB1, PCMTD1, MOB4, LSR, DNAJB4, OSBP, RGS14, POU4F2, ELK1, ZFP2, TYRO3, RALA, BSDC1, RRAGA, TP53INP1, NCBP1, GNPDA2, PAH, STK24, VCP, CIP2A, GALNT7, KDELR2, PNISR, CGGBP1, MSN, STAMBPL1, MED30, PDIA3, IHH, ETFA, PATL1, XKR6, KATNA1, TOMM70, INTS13, LHX8, SLC17A6, BHLHE40, GABRB3, CCN1, CDH6, CCDC6, SNX1, FBLN5, SLC20A1, SGPP1, COP1, BLCAP, RHEB, FOXG1, TRIM8, NLGN2, PKIA, IKZF5, TNP1, NXN, LRRC8C, CNN3, BRK1, LRRC1, LRRCC1, BRD7, SPRY2, SYBU, NUCKS1, DDIT4, DEK, ERF, SLC39A9, CRYGC, EFCAB14, RBM24, CLDND1, ID1, RAN, CDC42, SRSF11, B3GAT3, SLITRK6, SHCBP1, PLS1, BRPF3, USO1, PRMT1, MLLT3, TMEM265, GRINA, TRIM36, CDH11, NUCB2, HAS2, RND3, CUL3, VEGFD, BMP3, IL4, LRRC42, NR2F2, VCL, IFNG, BMPER, NCK2, REL, MTDH, PIM2, SLAIN2, FZD4, STAG1, CHCHD3, SND1, UBE2D1, DYNLL2, UPF3B, DYNC1I1, INSYN2A, FAM177A1, ESRRA, ADAM10, UBE2R2, FUT8, MKRN1, GABRA1, BAZ2B, HOXC9, TMOD1, CCDC43, EIF4A1, FAT1, LRRTM1, MAFB, NKX2-2, RABL3, ELMO1, DCN, LPGAT1, FUT9, FANCL, ETV6, PIGK, WDR43, TAOK3, IFRD1, NET1, SRPK2, PPP6R3, ARFGEF2, DMRTA2, NAA35, JUNB, RFX7, PFN1, ARL8A, MARCKSL1, NEUROG2, NR2E1, CAMKV, ST13, PSPC1, DYNLT3, PLGRKT, SLC25A21, SERINC3, STMN1, TNFRSF11B, PTPRA, DYRK2, CASK, VCPIP1, RAB40B, DNAJB2, ATP13A1, TGFBI, ALDH1A2, CHMP2B, CSE1L, FOXN2, FCHSD2, KDM2A, DYRK1A, IRX4, NTS, SP2, CYRIB, CGN, CLDN1, RBM25, ADRA2A, SCP2, CCAR2, NPY, YWHAZ, TM9SF4, CHPT1, KLF3, RNF141, CCND2, SLC16A3, VDAC1, PHC1, SLC9A2, FGF20, HSPA13, ZBTB11, DYNC1LI1, TMED5, SOX6, MYLIP, DNM1L, AMPH, MAP1LC3A, RGS9BP, GDI1, SMAD2, ACTG1, FOSB, MORF4L1, DLX5, FGD1, EXT1, LRRTM2, ATP2B1, DAZAP1, GOLPH3L, CHSY1, PDCD6IP, SLC26A3, ARL6IP6, RAP2A, CPNE8, SNRK, PEX5, ROCK1, HOMER1, HOXA5, CBX4, EFHC2, IRX3, FGFR1, SMARCD2, TDRD7, MAB21L1, PPP6C, HOXC8, GATA6, TFPI2, RTN1, EIF4A2, CYB5A, HS3ST2, SNRPC, EDN1, NCK1, GPC3, ITGA9, SIPA1L2, WIPI2, ZFAND5, VSNL1, HSPE1, SSB, NUTF2, MAP2K1, HDAC1, CHIC1, KCNJ3, GMPS, NPAS2, PIP4P1, CHST11, TLCD4, RNF10, ACBD3, MEX3B, ST8SIA3, ZMYND19, PAK4, NEGR1, TBPL1, ADCY8, TMEM106B, SF3B1, ARFIP1, GRIK5, ARIH1, FLI1, CAMK2N1, HIPK3, CTTNBP2NL, CDC73, TSPAN8, YTHDC1, SOX9, NUP153, DERL2, SEC61A2, MEGF10, YTHDF1, PIK3CB, RSRC2, PLAGL2, ODC1, WNT11, ELL2, COL1A2, PFN2, LYSMD2, SLITRK1, ARRDC3, KCNA2, TGIF1, SMNDC1, SH3GL2, NEUROD4, RHOA, CLK3, RBM18, ATF1, MTA2, ARHGAP15, EDF1, ERLIN1, CRMP1, GATA3, RNF130, AHCTF1, TCEA1, CFL2, TESK1, PKP4, UBE4B, BORCS6, TRAPPC2, XPR1, RBM12, CTNNA2, MBTPS1, TMSB4X, DPYSL2, ZBTB2, WRNIP1, EBF2, GGA1, RXRG, COPB1, EGR2, TUBG1, NREP, B3GNT5, DNAJA1, RPGRIP1L, RPS27L, SERTAD2, DDX42, SH3BGRL, RAB8B, SNCA, MAMDC2, PI4K2B, PRKACB, CLK4, PBX2, HMCN1, MAB21L2, OSBPL11, RP2, CCNI, TMEM196, DIP2C, MSH6, DMRTC2, PPP1R9B, FABP3, GTF2H1, FBN1, TENM3, BTG1, CHMP4B, UBE2E3, GRK5, SLC16A2, HTRA2, DNAJA2, VASP, ASB7, DHX40, LBX1, NCKAP1L, MARCHF6, GPR37, PSMA1, GNAQ, PITX1, PTPN12, SS18, NEBL, RAVER1, PPP2R2A, GPC4, SMAD4, MED26, TMEM178B, IER5L, TRIM63, MND1, VLDLR, LSM3, SPOP, UGCG, RGMB, LGALSL, PCM1, ARPC2, ATP6AP2, RSBN1L, BCCIP, MXI1, KCTD8, DNAJC21, SYTL1, P2RY1, UBN1, ST8SIA2, SELENOS, ARL4A, MAP3K5, ORMDL2, HOXA2, ETS1, ACVR2A, PCBP2, CITED2, CEBPG, INTS2, TMEM167A, AFF4, FBXO11, TPR, KLHL29, ARG2, LRRC4, NR4A1, ERO1B, TIPARP, ARF5, NOAZFP, NAB1, PTX3, ZRANB2, PDK4, CNOT6L, RAB30, MAFG, DR1, NEDD1, SRRM1, KLF6, SEMA6D, PPM1D, RHOQ, SOCS1, ZBTB4, CHST2, JOSD1, CCDC47, TAF10, RAG1, HSPA1L, LSM14A, SP1, MARCHF5, RPA1, PDCD10, HPCAL4, MEAF6, PDSS1, DYNLL1, EFNB1, COPS5, MKLN1, HINT3, PPME1, MAEA, DAZL, MCFD2, MBTPS2, HTRA1, FABP5, BNIP2, PTHLH, SESTD1, DLL4, PEX7, EIF5B, OTP, BASP1, PPP1R2, CLTA, RNMT, CBLL1, ARL8B, DCTD, ARPC1A, TSPAN12, NTN4, COL2A1, SENP2, CAP1, SRSF7, PA2G4, CTH, STUB1, HECW1, RAB2A, ETV5, ENPEP, KCNAB1, PHF12, CRYZL1, TOB2, CD44, BTF3L4, ENY2, ELF1, PIAS3, HOXC10, CDK5R2, MGAT2, VMP1, PLPPR1, TRAM1, ITGB1, STK17A, RCAN1, FGF2, SPP1, NAB2, EGR4, UBA2, FAM222B, PXDNL, ATOSA, RHOBTB1, LRP12, SYNM, BCAM, SASS6, USP33, ST7, SOX10, TRIM44, PLPP3, UBN2, ZIC3, DDB1, SMAP2, UBE3A, ATG9A, VIM, PSMA5, BCAP29, DNAJB14, COL15A1, INSIG1, RRAD, SP9, NECAB3, ACOX1, OCLN, MORC3, JKAMP, CNOT7, PSIP1, CNN1, GSKIP, FOXF1, FAM117A, MAEL, IRF6, MAP3K12, LBR, GOLPH3, DPY30, SYPL2, HES1, SSBP3, KCTD9, MAN2A1, WLS, LENG8, PTK7, BTF3, HSPA5, SLC32A1, PIM1, CD36, CACNA1D, BRINP1, NEK7, KCTD4, SPRYD7, CRYBA1, ACTB, C1GALT1C1, ELOVL1, PTGES3, ICAM5, HDAC3, NKRF, MED13L, ATG3, MEMO1, HS6ST2, ELK3, NFYA, ZFHX4, RTF1, MAP4K3, STK3, SOCS5, ACTC1, YWHAB, CLTRN, ANKRA2, DBX2, GNG2, DYRK1B, MOB1B, B3GAT2, TMEM131, SLC1A1, KRIT1, PAX6, HOXB9, SNRPD1, NR1D2, TGFB2, THBS3, KPNA4, TMEM263, PLRG1, CUTC, HMGN1, NFYC, BACE1, SNCAIP, MYOZ1, TMEM68, TMEM158, UBA3, ADCY2, KCNE4, ACTL6A, GPR85, PFDN4, NDST2, GCLM, UBE2V2, KIF3B, MED6, EFNA3, TXNL1, HERPUD1, LIN28A, DUSP4, NFIA, SUPT16H, LGI1, MAT2A, TIMP3, SNX25, ANKRD52, RABEP1, TBCA, GLCCI1, CCNL1, SOX14, RBM7, UTRN, TIMM8A, NUMB, AUH, CACNB1, ATG2A, ELMOD1, RND1, E2F1, BZW1, NRN1, LRP6, PRKD1, ZDHHC5, FAM110B, GRM7, GRID1, CAMLG, FYTTD1, NPR2, PENK, GPM6A, NPM1, NR3C2, JUN, UBLCP1, TOMM22, GOPC, DAPK1, OGN, SCG5, L1CAM, ATG4B, HACE1, SEPHS2, BCAR3, TM9SF1, HHIP, SOX11, BMPR1B, FBXO33, TUBB2B, KIF4A, ANGPT1, YPEL2, GAD2, DARS1, DPP4, MYCBP2, PIM3, COPS3, TTC7B, SEPTIN8, SLC30A1, SCP2D1, LAMC1, SSX2IP, KLHL14, PPT2, SLC25A33, GKAP1, ZMPSTE24, UBE2D3, FAR1, EVA1A, OPCML, WDR44, ARMC8, SLIT3, TMEM39A, UQCRFS1, TCAIM, APH1A, ZC3H10, PRKRA, CDK17, ENTPD1, LUM, CYRIA, LIN7C, MIX23, SMOX, CYP26A1, SLC38A2, PTPN4, SRSF1, STRBP, CYP26B1, MINDY3, WNT10B, MARVELD3, GPM6B, SCMH1, CLDN11, VPS26A, FZD7, SNTB1, ALX1, XPO7, SBF2, AIDA, TPH2, CNTNAP1, PPP2R1A, BCL6, FBXO9, PGM3, PPP2R2D, ZDHHC21, ING3, GGT7, EIF4E, TMUB1, ARF6, STK38L, SOCS2, DUSP6, PPP1R14B, RGS17, NR1D1, STX12, FAM53A, TBL1X, ADCY6, RAB11A, ICOS, NEK9, STK39, MEST, EEF1A2, FBXL5, ZBED4, SYPL1, CPNE2, IVNS1ABP, CNRIP1, IPO7, KIF2A, HMGCS1, NFYB, NCDN, FGF7, METAP2, ARPC5, TOX, ANAPC10, ELMOD2, P4HB, WBP11, ZC3H15, HDAC2, PGRMC2, SLC25A46, UBB, ACVR1, VSTM2B, RNF139, LRRC59, SGMS1, SLC71A1, VEGFC, NPVF, PPP1R3C, INTS8, SIAH2, KDR, PTER, HIBADH, ARF4, MACO1, GLYR1, KRT5, MIER3, TASP1, NUDT21, HADHB, TTC13, EIF1, TSLIG3A, S100A10, CCT2, SEC11C, MYH1, STAU2, ZCCHC12, NR4A2, PDE6C, SDF4, PABPN1, MBD6, STT3B, PDGFRA, TCF15, NXT2, CDV3, NAV3, XKR4, RORB, HNRNPH1, YPEL4, POPDC3, DCAF6, CDK2AP1, ENHO, ATP1A1, ORMDL1, FAM76B, HSP90B1, PRKAA1, NPPB, SCX, SUCLA2, PIK3R5, NGF, KDM5C, EWSR1, SPTBN1, TFAP2D, SMPD3, CTDSPL2, CRYAA, DNAJC25, UGP2, CLINT1, ADM, NELL2, PCDH17, USP47, SH3GLB1, PRCC, BCKDK, RHOG, WWP1, MMP14, CFAP20, BRPF1, GATA2, MAP4K5, PHYHIPL, PPP3R1, PLK2, DUSP19, FERMT2, RAB18, EXOC6, PBRM1, YIPF5, FOS, CAND1, ELN, PDE3B, HDAC8, AREL1, FBXO45, MET, HAUS6, SLC9A7, LIN54, KLF4, TRA2B, UPP2, TMUB2, SMG7, RAB5A, SPPL2A, ARMCX3, ARHGAP21, NR0B1, SERPINE2, RASSF3, BRAP, ABHD3, UBE2Q1, LSM5, CSTF3, NKX2-3, SNX14, TSSK3, PPM1E, UBE2B, GTF2B, TOP1, WDR26, RAB14, UBAP1, MAPRE2, RAD23B, CDKN2C, CNOT9, UHRF2, HPGD, IL2, NEUROD6, SMARCE1, CHM, RSBN1, DCTN2, DYNC1I2, NOVA1, EIF3A, SLC25A28, UBE2H, SPTSSA, SCHIP1, APPBP2, KCND1, SETD5, PTPRQ, SLC22A23, ARCN1, SRF, NAA30, TOP2B, RBM12B, MAP2K6, TRPM7, ABCA1, CBLN1, UEVLD, EEF1G, ZC3H11A, ETF1, SNX12, LRRN1, POU3F2, SLC6A1, SLC25A16, CFAP119, KCNMB2, DPF2, BMP2, SLC35F1, ABCC5, NFIB, TMEM181, MACROH2A1, TMEM150A, POU3F1, ZFP36L1, AXIN2, RPP14, F13A1, BRINP2, CCNG2, CKB, RB1, TENT5C, DAG1, USP25, ADIPOR1, TRIB2, PDS5B, TLK2, XYLT2, RAB21, ESM1, ITM2A, NEUROD1, UHMK1, RBM5, H1-0, HMGB2, CDX4, PRKCE, HIF1A, HSPB8, AKTIP, CNTFR, SEM1, RPE, GADD45G, MARCHF7, GTF2E2, ATXN7L3B, FBXO8, CHTF8, OSR1, CAPRIN1, SDC2, LAMTOR1, THBS1, CARTPT, AHSA1, LYPD6, SLC38A4, PCDH18, TXN, PIAS1, RWDD1, PAFAH1B1, CAMK2N2, PPP1R1B, SMAD1, RAB10, OXSR1, NOG, TAB2, TPD52L2, SHISA3, CREBBP, KLHDC3, GOLGA5, CAPZA1, CCZ1, RBM14, C1GALT1, TCF7L2, NCOA1, HOXB8, SFPQ, DMRT2, PDE7B, SUB1, FUBP3, ATG4A, FNDC3B, GCLC, BET1, ARHGDIA, SMCHD1, PTP4A2, OSTM1, PURB, ORC5, SNX18, CDK5R1, EMX2, PIK3CA, EI24, EYA4, GCG, BMP4, PGK1, DCUN1D1, DUSP7, CNOT1, SPTY2D1, MYEF2, NEUROD2, EXOC5, MIB1, PLK3, AHCYL2, GNB2, WIF1, RAD21, CUL2, RPRD1B, ZBTB33, RAPGEF2, PLEKHA3, RAP2B, NDC1, FOXJ3, PPARG, PPP2R5B, LACTB2, AP3M1, PDE4B, LAPTM4A, KRAS, PARPBP, RELN, LEPROTL1, KCNA4, SESN1, HNRNPA0, RCOR1, RBMX, ANKRD40, HECTD1, FEM1C, LYN, PLEKHF2, GTF2A2, ARID5B, PSMA4, CEP41, GFPT1, TNKS2, SGK1, VCF1, NAA25, APPL2, GPATCH1, TRIO, SLC25A14, HDGFL3, CERS2, PRPF39, ARPC5L, ZFP36L2, CSDE1, FTH1, SYVN1, WEE1, PHTF2, NRCAM, DSTN, GSK3A, IRF2, GDF11, MYC, DYNC1LI2, CHD1, PIP4P2, OSBPL9, NLGN1, SOX2, LARP4B, VAMP2, SLC1A3, MZT1, CALM1, CBLN4, DNAJB11, UBTD2, TEX30, FGFR2, LRRC3B, TMEM60, TMEM39B, LURAP1L, TMSB10, NR1H3, RANBP1, WDFY1, TBC1D25, CKS2, TMEM254, PAFAH1B2, NPTX1, RMI1, GDF6, SMCO4, PSMB2, PLCL1, POMGNT1, ZDHHC13, TMED2, RBM27, UBL3, COL3A1, SERPINI1, CCNC, ZIC1, GNAZ, ISL2, GRM3, E2F4, XPO1, COL1A1, CASQ1, COPS7B, SOCS3, PTGR3, HOXB3, BMI1, DOK4, HOXD1, TNC, ANP32B, GREM2, PCGF1, MACROH2A2, KCTD12, OGA, PACRG, AP1G1, LMO4, TNFRSF21, PAIP1, GABARAPL2, AKIRIN1, DAAM1, SIX1, SHOC2, STRN, ADGRL3, MELK, HSPH1, KHDRBS1, NXPH1, ATF4, CACNG3, CLPTM1L, CCNE2, PPP1R3A, NEUROG1, TBCEL, UFC1, ELAVL1, CDK6, MAGEE2, SBF1, KLHDC2, ARID3B, LZIC, DUSP11, TFG, CSNK1A1, RHEBL1, ATP6V1A, KCNH8, ANGPTL1, ASCC3, EPS8, CLDN8, UBE2E1, CTBP1, VAT1L, COL14A1, RIMBP2, MCU, DTL, CACNG2, ATF3, SIRAL1, PPM1G, MTA1, SUMO1, RAB39B, CHD8, UBE2N, MRPL33, RPIA, ADRA1B, GDI2, ACBD6, DLX3, SAP30L, CHMP5, DCAF12, TCF21, EXOSC8, RAB1A, PNN, PTPN13, CHGB, IQCF5, PDS5A, SINHCAF, TRA2A, TCAP, AP3B1, KIFBP, UCHL3, EIF4B, CDK8, ENPP2, CAB39, SFMBT1, VAMP4, PSMA6, HBP1, PRKAA2, ACOT9, DBR1, CHODL, FEZF1, RAB6A, TAL1, CKMT2, P4HA2, RALYL, GJA1, ATF7IP, ATP6V1G1, TMBIM4, AR, FABP1, RTN4, YTHDF3, SYT11, SAP30, QTMAN, HSPA9, CDH13, SGPL1, HERPUD2, NFKBIZ, TBC1D15, CNTN1, PAK5, MBLAC2, NDP, GIGYF1, NEFL, FOXP2, CNEP1R1, SUDS3, SLC35B1, KLHL15, ISL1, LIN28B, MPZL3, CCDC126, SEC61B, DUSP5, FAM133B, ACTN4, NUP58, ELOVL5, FAM120A, COXFA4, GMCL1, SRSF9, FBXO30, RAB28, EGLN2, YWHAQ, SNCB, HEY2, OCRL, GPBP1L1, CD47, IER5, ALKBH5, UBE2F, NAA15, POGZ, ITM2B, GTF2A1, PELI1, FRS3, WASHC3, ZDHHC16, CSNK2A1, VPS35, FAM91A1, IP6K1, CRIM1, METTL9, SERP1, EPB41L5, SETD7, HEY1, C2CD2L, KDM4A, GLO1, FGF9, TMTC4, VEZF1, FZD1, FUS, HERC4, OSER1, ADA, BHLHE22, NFE2L2, BLMH, MARCHF9, TSPAN3, ARF1, ARL13B, MEF2A, PDIA5, SCG2, ARB2A, HTATSF1, MTPN, CHST1, SOS2, KATNBL1, PARP16, KCTD5, TRIP4, ITGA5, BHLHE23, PPP1R11, TPRKB, WDR5, EMX1, PPP1R14C, CNIH1, LRRC39, G3BP1, TUBA1A, CALR, TMEM9B, INTS5, SHISA4, HEXIM1, PUS7, ARL6, EIF3J, BZW2, ESRP2, KCNJ2, PIP4K2A, HMGXB4, TFAP4, STAM, STK26, ELAVL2, RNF208, KANK1, GUCY1B1, SNRNP27, SALL4, RGS2, EIF4EBP3, NONO, HUWE1, TAF5, SNX7, ZMAT2, AGTR2, SLC30A5, FGFR3, ZBTB38, USP15, SEC23A, PDSS2, DNAJB9, PAX3, MAP3K1, SUPT3H, RSPO3, CXXC5, LMAN1, ZDHHC17, AZIN1, USP1, STC1, HSPA4, TCP11L2, GSPT1, RBM47, RHOV, COPS4, TLNRD1, BRMS1L, LACTB, RNFT1, CDH22, ELOC, MTURN, FBXW2, GORASP2, OSTC, ONECUT1, ALDOC, ELOVL4, ADIPOR2, HMGN2, MITF, KCMF1, DUSP1, GGNBP2, HOXC4, ANKRD49, GFPT2, CETN3, RASL10B, BCL3, KLHDC10, PLS3, EZH2, ANP32A, PPP4R2, BMP6, DDX5, UACA, CCDC184, PTN, HYCC1, TMEM59, OTX2, RBM17, LAMP5, PFDN2, CDYL2, ARFGEF1, LRRC8D, PHB1, FAM229A, NUS1, SCN9A, HOXD13, YPEL5, CHURC1, ROBO1, CTDSP2, NRK, PALMD, MEOX2, NASP, RDH10, ZCCHC24, HNRNPU, MPC1, VPS29, NPEPPS, PPP3CA, HIRA, FAM199X, GNG12, TM9SF3, H3-3A, CDC26, SLC17A7, ATP6V1C1, HNRNPUL2, FXR2, THAP11, CHAC2, CANX, SUMO2, ARHGAP29, PMS1, TENT4A, BDNF, LHX2, CSK, SORCS3, UGDH, SYNPR, KLF9, IGSF21, ANKIB1, CAPN6, CREBL2, PLXNA2, EED, CYB5R4, SLC25A3, SLC25A12, UBE2Z, CBX3, FUNDC1, CELSR3, ARMC1, CEPT1, RASIP1, FAM3C, PCP4, RNF34, SH3BGRL2, ADAM9, MYOD1, YWHAE, CARNMT1, CRTC2, CD164, CREB1, PLXDC2, TJP2, SAR1A, GMFB, NECAP1, UBE2W, RNF111, ANP32E, IP6K2, AMD1, ABHD17B, LMBRD1, H2AZ1, PPTC7, RBBP5, ARPC4, DCUN1D5, PPP2CB, KGD4, TACR1, LBH, SOX4, PAN3, PSME3, GPR22, NTM, FN1, ZC3H7A, ACTN1, ING2, ADRB2, CCAR1, FBXL16, EPC2, DGKB, TMEM135, HNRNPC, SNX2, SLC39A10, CFL1, RPS6KA3, ANKRD13A, EGR1, ZNF326, LMBRD2, ERH, IL13RA1, KPNB1, RANBP10, RBBP4, FAM53C, HMGB1, PABIR1, TSPAN13, CKS1B, DCAF13, RNF44, SYT4, TMEM11, TAF12, TM9SF2, PRDM8, XRN2, CAV2, OAZ1, PITHD1, BTBD1, MOSPD1, GALNT18, NCALD, RBBP7, STMN2, IREB2, PTMS, GNE, PSMD14, TBC1D10B, IRF2BP1, BIRC6, MSX1, ATL1, TUSC2, NME7, NAP1L5, MAF1, GPR158, SEPTIN10, RAB11FIP2, DIO2, PSMC6
